Paper: PMC8312168
Gene lists read by software from the paper's tables and supplementary files (Rummagene). Names were converted to human gene symbols, whatever the organism studied; row order is not kept.

Column: sj-xlsx-1-evb-10.1177_11769343211035141.xlsx-Table_1-2_revised-Symbol
Caption: sj-xlsx-1-evb-10.1177_11769343211035141 – Supplemental material for Contrasting Patterns of Gene Duplication, Relocation, and Selection Among Human Taste Genes  Click here for additional data file
Genes (69): ASIC1, ASIC2, ASIC3, ASIC4, ASIC5, CASR, FFAR1, FFAR2, FFAR3, FFAR4, GPRC6A, MCOLN1, MCOLN2, MCOLN3, PKD2, PKD2L1, PKD2L2, SCNN1A, SCNN1B, SCNN1D, SCNN1G, TAS1R1, TAS1R2, TAS1R3, TAS2R1, TAS2R10, TAS2R13, TAS2R14, TAS2R16, TAS2R19, TAS2R20, TAS2R3, TAS2R30, TAS2R31, TAS2R38, TAS2R39, TAS2R4, TAS2R40, TAS2R41, TAS2R42, TAS2R45, TAS2R46, TAS2R5, TAS2R50, TAS2R60, TAS2R7, TAS2R8, TAS2R9, TRPA1, TRPC1, TRPC3, TRPC4, TRPC5, TRPC6, TRPC7, TRPM1, TRPM2, TRPM3, TRPM4, TRPM5, TRPM6, TRPM7, TRPM8, TRPV1, TRPV2, TRPV3, TRPV4, TRPV5, TRPV6
